Paper: PMC9400430
Source: Rummagene, which extracts columns of genes from supplementary tables. Genes are given as human symbols even where the study used another organism, and not in the table's order.

Column: 3168408.f6.txt--ID
Caption: Supplementary material 6: The correlation score of different immune cells in different database  Click here for additional data file
Genes (43): LGALS9 CD274 TIGIT HAVCR2 TNFSF9 TNFRSF18 CD28 HHLA2 TNFRSF9 VSIR VTCN1 CD70 LAIR1 TNFRSF14 CD48 TNFRSF25 BTNL2 TNFSF4 CD40 TNFRSF8 TMIGD2 CD27 CD86 CD40LG PDCD1 TNFRSF4 CD200 PDCD1LG2 CD200R1 CD276 CD80 KIR3DL1 TNFSF15 CD244 CTLA4 BTLA CD44 TNFSF14 NRP1 TNFSF18 CD160 ID1 LAG3
